Source: Rummagene, which extracts columns of genes from supplementary tables. Genes are given as human symbols even where the study used another organism, and not in the table's order.

Genes (9): CPS1 CYB5R4 FADS6 GFPT1 GLS GMPS MCCC2 OXNAD1 TMEM109
Column: mmc1.docx-0-ALDH18A1

Genes (9): CTPS1 CYB5R5 FDX1 GFPT2 GLS2 GPR143 MTHFD2 PC TTC5
Column: mmc1.docx-0-ASNS

Genes (8): CTPS2 EARS2 FDX2 GGT1 GLUD1 MTHFD2L PCCB TMEM116
Column: mmc1.docx-0-ASNSD1

Genes (8): CYB5R1 FAAH FDXR GGT6 GLUD2 L2HGDH NAGS PPAT
Column: mmc1.docx-0-ASPA

Genes (9): CYB5R2 FAAH2 GATB GGT7 GLUL LGSN OAT OPLAH QRSL1
Column: mmc1.docx-0-CAD

Paper: PMC12650796
